Paper: PMC11865489
Gene lists read by software from the paper's tables and supplementary files (Rummagene). Names were converted to human gene symbols, whatever the organism studied; row order is not kept.

Column: 41467_2025_56591_MOESM1_ESM.pdf-3-Unnamed_0
Genes (15): CDH1, CHGA, ETV1, ETV4, ETV5, FOXA2, ISL1, ITGA5, NANOG, NKX6-1, PDX1, PXN, SOX17, SOX2, VCL

Column: 41467_2025_56591_MOESM1_ESM.pdf-22-Unnamed_0
Genes (7): ETV1, ETV4, ETV5, ITGA5, NANOG, NKX6-1, PDX1

Column: 41467_2025_56591_MOESM4_ESM.xlsx-KOvsWT-Ensembl_ID
Genes (213): AASS, ABCA1, ACADSB, ACOT2, ADCY2, ADM, ADORA1, ADRA2A, ADRA2C, AKAP7, ALDOA, AMOTL2, ANP32E, ANXA3, ARHGAP23, ARHGEF17, ARRB1, ARRDC3, ARSJ, ATP1A2, B3GNT9, BACE2, BHLHE23, BLACAT1, C3, CAPRIN2, CAV1, CAVIN1, CBR1, CBS, CCDC152, CCN1, CCN2, CDH2, CER1, COL12A1, COL4A6, COL9A1, COTL1, DCPH1, DDIT4, DERA, DIAPH2, DPPA3, DTNA, DUSP6, DYRK1B, EFNB1, EGLN1, EID1, ENTREP1, EOGT, FAM20A, FGF12, FHIP1A, FOSL2, FOXB1, FOXC1, FOXO1, FRAT1, FZD2, FZD8, GABRP, GAD2, GCNT4, GDA, GDF3, GFOD1, GFPT2, GLUL, GORASP1, GRM4, HPDL, HTR7, ID4, IGSF9B, ISLR2, ITGA5, ITPR1, KCNK12, KDM6B, KIAA0930, KIF26A, KLF4, KLHDC7A, KLHDC8A, LDHD, LEFTY1, LEFTY2, LHX4, LHX5, LINGO1, LMO7, LOC102724560, LPL, LRP8, LRRTM3, MACROH2A2, MAF, MAMDC2, MCOLN3, MCTP1, MOV10, MSX2, MXRA5, MYC, MYL9, MYOF, NEBL, NECAB1, NLRP7, NPR1, NRP2, NT5C2, NTN1, NUAK2, OBI1, OLFML2B, P2RX2, PADI2, PCDH10, PCDH7, PCDHB12, PCDHB5, PCDHGC3, PDE3B, PDGFRB, PDP1, PIEZO2, PIPOX, PIWIL2, PKP2, PLA2G2A, PLA2G3, PLAU, PLPP1, PNPO, PODXL, PPP1R12C, PPP1R3B, PRUNE2, PSMD5, PTBP2, PTPN14, PTPRJ, RAB11FIP5, RASGRF2, RBM46, RBMS2, RESF1, RGS5, RIPOR2, RMI1, SAMD4A, SEZ6, SGK3, SH2B3, SHISAL1, SKOR2, SLC16A3, SLC1A1, SLC2A3, SLC6A6, SMIM10L2A, SMOC2, SOCS3, SORBS2, SOX15, SOX2, SOX21, SOX3, SPATS2L, SPIN4, SPOCK1, SPRY4, SPSB2, SRCIN1, STAC, STARD9, SYTL2, TAF10, TAGLN, TBC1D23, TBX3, TFAP2C, THBS1, THY1, TIMP3, TJP3, TM7SF2, TMEM106C, TMEM158, TMEM167A, TNFRSF10A, TOX, TPM1, TRIM4, TSPAN15, TTC39C, TXNRD2, UBALD2, VAV1, VCL, VLDLR, WDHD1, WDR18, WFDC2, ZDHHC14, ZIC3, ZNF296, ZNF37A, ZNF391, ZNF688

Column: 41467_2025_56591_MOESM4_ESM.xlsx-KOvsWT-Symbol; 41467_2025_56591_MOESM6_ESM.xlsx-Fig_3A-Unnamed_0
Genes (204): AASS, ABCA1, ACADSB, ACOT2, ADCY2, ADM, ADORA1, ADRA2A, ADRA2C, AKAP7, ALDOA, AMOTL2, ANP32E, ANXA3, ARHGAP23, ARHGEF17, ARRB1, ARRDC3, ARSJ, ATP1A2, B3GNT9, BACE2, BHLHE23, BLACAT1, C3, CAPRIN2, CAV1, CAVIN1, CBR1, CBS, CCDC152, CCN1, CCN2, CDH2, CER1, COL12A1, COL4A6, COL9A1, COTL1, DCPH1, DDIT4, DERA, DIAPH2, DPPA3, DTNA, DUSP6, DYRK1B, EFNB1, EGLN1, EID1, ENTREP1, EOGT, FAM20A, FGF12, FHIP1A, FOSL2, FOXB1, FOXC1, FOXO1, FZD2, FZD8, GABRP, GAD2, GCNT4, GDA, GDF3, GFOD1, GFPT2, GLUL, GRM4, HPDL, HTR7, ID4, IGSF9B, ISLR2, ITGA5, ITPR1, KCNK12, KIAA0930, KIF26A, KLF4, KLHDC7A, KLHDC8A, LDHD, LEFTY1, LEFTY2, LHX4, LHX5, LINGO1, LMO7, LPL, LRP8, LRRTM3, MACROH2A2, MAF, MAMDC2, MCOLN3, MCTP1, MOV10, MSX2, MXRA5, MYC, MYL9, MYOF, NEBL, NECAB1, NLRP7, NPR1, NRP2, NT5C2, NTN1, NUAK2, OBI1, OLFML2B, PADI2, PCDH10, PCDH7, PCDHB12, PCDHB5, PCDHGC3, PDE3B, PDGFRB, PDP1, PIEZO2, PIPOX, PIWIL2, PKP2, PLA2G2A, PLA2G3, PLAU, PLPP1, PNPO, PODXL, PPP1R12C, PPP1R3B, PRUNE2, PSMD5, PTBP2, PTPN14, PTPRJ, RAB11FIP5, RASGRF2, RBM46, RBMS2, RESF1, RGS5, RIPOR2, RMI1, SAMD4A, SEZ6, SGK3, SH2B3, SHISAL1, SKOR2, SLC16A3, SLC1A1, SLC2A3, SLC6A6, SMIM10L2A, SMOC2, SOCS3, SORBS2, SOX15, SOX2, SOX21, SOX3, SPATS2L, SPIN4, SPOCK1, SPRY4, SPSB2, SRCIN1, STARD9, SYTL2, TAF10, TAGLN, TBC1D23, TBX3, TFAP2C, THBS1, THY1, TIMP3, TM7SF2, TMEM106C, TMEM158, TMEM167A, TOX, TPM1, TRIM4, TSPAN15, TTC39C, TXNRD2, UBALD2, VAV1, VCL, VLDLR, WDHD1, WDR18, WFDC2, ZDHHC14, ZNF296, ZNF37A, ZNF391, ZNF688

Column: 41467_2025_56591_MOESM4_ESM.xlsx-tKOvsKO-Ensembl_ID
Genes (1002): AADACL3, ABCA1, ABCA2, ABHD12B, ABHD8, ABR, ACAP1, ACOXL, ACSL1, ACSS1, ACTA1, ACTN3, ADAM11, ADAM15, ADAM23, ADAM33, ADAMTS1, ADAMTS4, ADAMTS5, ADAMTS7, ADCK5, ADGRA2, ADGRB2, ADGRB3, ADGRE5, ADGRL3, ADRA2C, AEN, AFAP1L2, AFP, AGPAT3, AGRN, AJUBA, AKAP1, AKAP7, ALDH16A1, ALPG, AMOTL2, AMPH, ANKRD13B, ANKRD33B, ANKRD35, ANXA1, ANXA2R, APCDD1, APLP1, APOBEC3C, ARC, ARFGEF3, ARHGAP10, ARHGAP28, ARHGAP29, ARHGAP45, ARHGDIG, ARHGEF10L, ARHGEF17, ARHGEF19, ARHGEF25, ARHGEF4, ARID5B, ARK2C, ARL4C, ARSI, ARSL, ARVCF, ASAP2, ASCC3, ASIC1, ASPNAT, ASTN1, ASXL3, ATG4A, ATP1B2, ATP8A1, ATP8B1, AXL, B3GNT5, B3GNT7, B4GALNT4, B4GALT4, B4GAT1, BAG2, BAHCC1, BBLN, BCAM, BCL3, BCL6, BCORL1, BDH1, BDNF, BEND7, BEX5, BID, BTNL9, C14orf132, C19orf25, C1QTNF6, C1orf115, C1orf159, C20orf96, C2CD2, C2orf72, C7orf57, CA11, CA7, CA8, CACFD1, CACNA1G, CACNA1H, CACNB4, CACNG4, CACNG5, CACNG7, CACNG8, CADM4, CALB1, CALY, CAMK2N1, CAMK2N2, CAMSAP3, CAPN15, CAPRIN2, CARMIL2, CARMIL3, CASKIN1, CASP10, CASP8, CASQ1, CAV1, CAV2, CBFA2T3, CBLC, CBR1, CBX6, CCBE1, CCDC169, CCDC92, CCKBR, CCN1, CD1D, CD44, CDH11, CDH2, CDH6, CDIN1, CDK6, CELF5, CELSR1, CERCAM, CERS1, CFAP95, CGAS, CHD3, CHGA, CHLSN, CHODL, CHST8, CHTF18, CIC, CILP2, CITED4, CKB, CLDN10, CLDN3, CLDN4, CLIC6, CLMP, CMKLR1, CNN1, CNTFR, CNTN1, CNTNAP2, COL11A1, COL11A2, COL12A1, COL13A1, COL14A1, COL1A1, COL26A1, COL2A1, COL5A1, COL5A2, COL7A1, COL8A2, COL9A1, COL9A2, COL9A3, COTL1, CPNE7, CPS1, CPXM1, CRACR2B, CREB5, CRTC3, CRYAB, CRYBG2, CSDC2, CTNNA2, CTSF, CTSK, CXCL5, CYGB, CYLD, CYP2S1, CYP51A1, CYYR1, DACT1, DBP, DCC, DDAH2, DDB2, DESI2, DGKK, DGKQ, DHRS3, DIRAS1, DISC1, DLGAP3, DLL1, DMTN, DNM3, DNPH1, DOC2A, DOC2B, DOCK2, DOCK3, DOCK5, DOK1, DOK5, DOK6, DPF1, DPM3, DPP7, DPYSL4, DPYSL5, DRAM1, DSC3, DSE, DTWD2, DTX1, DUSP26, DUSP6, DUSP9, DZIP1, E2F2, E2F8, EBF4, ECEL1, ECHDC2, ECI1, EDA2R, EEF1A2, EEPD1, EFEMP1, EFEMP2, EFHD1, EFHD2, EFNA2, EFNA3, EFR3B, EFS, EGFL7, EHBP1L1, EIF4E3, ELF4, ELFN2, ELOVL2, EMILIN3, EMP3, EMX1, ENHO, ENTPD2, ENTREP3, ENY2, EPAS1, EPHA3, EPHA8, EPHB1, EPHB2, EPHB3, EPN3, EPOP, ERVH48-1, ESPN, ESYT3, EVI5L, F3, FAAH2, FAAP100, FABP5, FADD, FAM110A, FAM149A, FAM163B, FAM171A2, FAM171B, FAM184A, FAM20A, FAM20C, FASN, FAT4, FBLN2, FBLN5, FBXL14, FBXL16, FBXO41, FBXW5, FCHO1, FGD5, FGFRL1, FHOD3, FIBCD1, FIGNL2, FLI1, FLRT3, FLT4, FMN1, FMO5, FNDC10, FOXB1, FOXC1, FOXE1, FOXJ1, FOXL2NB, FRAT2, FREM1, FRMPD3, FUT9, FZD2, FZD5, GAA, GAD2, GALK1, GAREM2, GARIN1B, GAS1, GAS6, GATA5, GATM, GBX2, GCGR, GCH1, GDF3, GFY, GKAP1, GLI4, GLP1R, GLT1D1, GNAZ, GNG7, GPC1, GPC2, GPM6A, GPR137, GPR153, GPR157, GPRC5C, GPRIN2, GPSM3, GRHL1, GRHL3, GRIA1, GRIA4, GRIK3, GRIN1, GRM3, GRPR, GSN, GSTM2, GTF2E1, H2AX, HAGHL, HAPLN1, HAPLN3, HERC5, HES1, HES4, HES7, HEXD, HHIPL1, HID1, HLA-B, HLA-DQB1, HMCN2, HMG20B, HMOX2, HMX1, HNMT, HOOK2, HOXB13, HPGD, HRC, HRH3, HRK, HS3ST4, HSD17B14, HTR1A, HTRA1, ICA1L, ICAM3, ID2, ID3, IDUA, IER3, IGFBP5, IGSF21, IGSF8, IGSF9, IKBKE, IKZF3, IL2RB, IMPDH1, INPP5D, IQSEC1, IRX4, ITGA3, ITGA5, ITM2B, ITPR2, JAG2, JAKMIP2, JAM2, JAZF1, JRK, KALRN, KAZALD1, KCNAB3, KCND2, KCNG1, KCNH2, KCNH7, KCNJ11, KCNN1, KCNQ1, KCTD7, KDR, KHDRBS2, KIAA1217, KIFC2, KIT, KLF4, KLF7, KLHL17, KLK1, KMT5C, KNDC1, KREMEN2, KRT8, LAMA2, LAMA5, LAMC2, LCK, LCTL, LDB2, LDHD, LEFTY1, LEFTY2, LFNG, LGALS1, LGALS12, LGI2, LGI3, LHX5, LINGO1, LINGO3, LIPA, LIPH, LITAF, LMNA, LMNTD2, LMO3, LOC122513141, LOC128125822, LOC728392, LOXL3, LPAR3, LPL, LRAT, LRATD1, LRFN1, LRP3, LRRC4B, LRRC56, LSAMP, LTBP3, LY6E, LYPD3, LZTS2, MACROD1, MACROH2A2, MAEL, MAFA, MAFB, MAGEB2, MAGEL2, MAOA, MAP1LC3A, MAP3K10, MAP3K5, MAP3K6, MAP3K7CL, MAPK10, MAPK11, MAPK12, MAPK15, MAPK4, MAPK8IP3, MARCKS, MAST1, MATK, MCOLN2, MCOLN3, MCRIP1, MDK, MDM2, MECOM, MED16, MEGF6, MEGF8, MEI4, MEIS3, MELTF, MET, METRNL, MEX3B, MFSD12, MGAT4A, MGAT5B, MIMS2, MLXIPL, MMP11, MMP17, MMP19, MMP24, MMP9, MPP1, MPP3, MRGPRF, MROH6, MRPL12, MRS2, MSI1, MSN, MSTO1, MTA1, MTARC2, MX2, MXD3, MXRA5, MYCL, MYH14, MYH2, MYL9, MYLK, MYO15B, MYO1F, MYOCD, MYOF, MZF1, NAA38, NAALAD2, NAGK, NALCN, NAPRT, NCAN, NCOR2, NDUFA9, NDUFB7, NDUFS7, NEBL, NECAB2, NECTIN2, NEDD4, NEFL, NEFM, NEGR1, NELL2, NETO2, NFASC, NFATC4, NFIA, NGFR, NHERF2, NHSL2, NIBAN1, NID2, NKD2, NLGN2, NMNAT2, NMU, NOCT, NOS1, NOTUM, NOVA2, NOXA1, NPAS3, NPDC1, NPFFR2, NPTX1, NPTX2, NQO1, NR3C1, NR4A1, NRG1, NRP2, NRXN2, NSMF, NT5M, NTF4, NTNG2, NTRK3, NTS, NUCB2, NUDT14, NUDT15, NUDT22, NXPH4, OAF, ODAD3, OLFM2, OLFML2B, ONECUT1, OPLAH, OTX1, OTX2, OVOL2, OXER1, P3H3, PACS2, PADI2, PAG1, PALM, PALM3, PAMR1, PANX2, PAQR5, PAX6, PAX7, PCBP4, PCDH10, PCDH11X, PCDH7, PCDHB5, PCDHGB6, PCSK4, PCSK9, PDE4A, PDE4B, PDE8A, PDF, PDLIM4, PDP1, PDZD2, PEA15, PGM2L1, PGPEP1, PHF21B, PHLDA1, PHLDB3, PHYH, PHYHIP, PIEZO2, PIGQ, PIK3AP1, PIP5K1B, PIPOX, PKD1, PKDCC, PKIB, PLA2G7, PLAAT3, PLAAT5, PLAT, PLAU, PLCB2, PLCB4, PLEKHA2, PLEKHA6, PLEKHA7, PLIN2, PLSCR1, PNPO, POLG2, POU2F3, POU3F1, POU3F4, PPFIA3, PPP1R12C, PPP1R14A, PPP1R3B, PPP2R2C, PPP3CA, PRDM16, PRKAR2B, PRKCG, PRNP, PROCR, PROM2, PROS1, PRR13, PRR35, PRR36, PRR7, PRRT3, PRSS16, PRSS35, PSMB8, PSMB9, PTAFR, PTGR3, PTMS, PTN, PTPN5, PTPRN2, PWWP2B, PXN, PYCR1, PYDC1, PYGO1, QPCT, RAB13, RAB15, RAB17, RAB25, RAB3C, RAB42, RAB6B, RAB8B, RABL6, RADIL, RAI1, RALB, RAMP2, RAPGEF3, RAPGEF5, RASAL1, RASEF, RASIP1, RASL10B, RASL12, RASSF2, RBBP8NL, RBFOX3, RBM46, RBMS2, REEP6, RET, RGL3, RGS11, RGS16, RHOBTB1, RHOBTB3, RHOH, RHPN1, RIMS4, RIPOR2, RIPPLY3, RND3, RNF122, RNF19B, RNH1, ROBO2, ROBO3, RORA, RORB, RPUSD1, RTL5, RTN4RL1, RTN4RL2, RUNX3, RXRA, RYK, S100A10, S100A11, S100A4, S100Z, S1PR1, SAPCD2, SATB1, SCCPDH, SCG2, SCN4B, SCNN1B, SCPEP1, SCRN1, SCUBE1, SCUBE3, SDK2, SEC24D, SELENOM, SEMA5A, SEMA5B, SEMA6C, SENP2, SEPTIN8, SERINC3, SERINC5, SERPINE1, SERPINE2, SETD4, SEZ6, SFN, SFRP2, SH2B3, SH2D5, SH3GL2, SHANK1, SHANK3, SHC3, SHF, SHISA3, SHISA5, SHISAL2B, SHKBP1, SHROOM2, SHROOM4, SIPA1L2, SIX3, SIX5, SLC12A7, SLC14A2, SLC17A7, SLC18A2, SLC22A23, SLC22A3, SLC24A3, SLC25A44, SLC27A2, SLC29A4, SLC30A3, SLC30A8, SLC39A8, SLC43A3, SLC4A8, SLC52A1, SLC66A2, SLC6A6, SLC7A10, SLC7A2, SLCO4A1, SLFN13, SLIT2, SLITRK3, SLITRK5, SMAD7, SMARCD3, SMG8, SMO, SMOC2, SMS, SNCAIP, SNTG1, SOBP, SORCS2, SOX1, SOX12, SOX8, SOX9, SP110, SP140, SP6, SPARC, SPEG, SPHK2, SPIB, SPNS2, SPOCK2, SPON1, SPON2, SPP1, SPR, SPSB1, SPTB, SPTBN4, SRCIN1, ST6GALNAC3, ST8SIA5, ST8SIA6, STAC2, STARD8, STK10, STXBP5L, SULF1, SULT1C4, SUSD2, SVIP, SYN2, SYN3, SYNE4, SYNPO2, SYT3, SYT7, SYTL2, TACC1, TAFA5, TAGLN2, TAP1, TBC1D23, TBX1, TBX5, TCEA1, TEAD4, TEDC1, TERT, THEM4, TIAM1, TIGD5, TIMP1, TIMP3, TLL2, TLX1, TM4SF18, TMCO4, TMEM106C, TMEM121, TMEM132B, TMEM132E, TMEM151B, TMEM161A, TMEM171, TMEM200C, TMEM54, TMEM59L, TMEM92, TMOD2, TMPRSS13, TMPRSS4, TMSB15A, TMT1A, TNFRSF21, TOP6BL, TP53I11, TP53I13, TPCN2, TPPP, TRAPPC6A, TRIM14, TRIM21, TRIM22, TRPC5, TRPC6, TRPM4, TSHZ1, TSPAN2, TSPAN33, TSPAN4, TSPAN7, TSPO, TSPOAP1, TTC3, TTPAL, TTYH1, TUB, TUBB2A, TUBB4A, TXNIP, TYSND1, TYW3, ULK1, UNC5A, UPP1, USP3, VASH1, VAT1L, VAV1, VEPH1, VIM, VPS37D, VSIG10, VWC2, WASF3, WDR24, WDR72, WDR86, WFDC2, WHRN, WIZ, WNK2, WNK4, WNT5B, XRCC3, YBX2, ZBTB7B, ZDBF2, ZDHHC14, ZFHX2, ZFP57, ZIC1, ZIC4, ZNF132, ZNF213, ZNF229, ZNF248, ZNF358, ZNF385A, ZNF385D, ZNF514, ZNF704, ZNF844, ZP3, ZSWIM9, ZWILCH

Column: 41467_2025_56591_MOESM4_ESM.xlsx-tKOvsKO-Symbol
Genes (1001): AADACL3, ABCA1, ABCA2, ABHD12B, ABHD8, ABR, ACAP1, ACOXL, ACSL1, ACSS1, ACTA1, ACTN3, ADAM11, ADAM15, ADAM23, ADAM33, ADAMTS1, ADAMTS4, ADAMTS5, ADAMTS7, ADCK5, ADGRA2, ADGRB2, ADGRB3, ADGRE5, ADGRL3, ADRA2C, AEN, AFAP1L2, AFP, AGPAT3, AGRN, AJUBA, AKAP1, AKAP7, ALDH16A1, ALPG, AMOTL2, AMPH, ANKRD13B, ANKRD33B, ANKRD35, ANXA1, ANXA2R, APCDD1, APLP1, APOBEC3C, ARC, ARFGEF3, ARHGAP10, ARHGAP28, ARHGAP29, ARHGAP45, ARHGDIG, ARHGEF10L, ARHGEF17, ARHGEF19, ARHGEF25, ARHGEF4, ARID5B, ARK2C, ARL4C, ARSI, ARSL, ARVCF, ASAP2, ASCC3, ASIC1, ASPNAT, ASTN1, ASXL3, ATG4A, ATP1B2, ATP8A1, ATP8B1, AXL, B3GNT5, B3GNT6, B3GNT7, B4GALNT4, B4GALT4, B4GAT1, BAG2, BAHCC1, BBLN, BCAM, BCL3, BCL6, BCORL1, BDH1, BDNF, BEND7, BEX5, BID, BTNL9, C14orf132, C19orf25, C1QTNF6, C1orf115, C1orf159, C20orf96, C2CD2, C2orf72, C7orf57, CA11, CA7, CA8, CACFD1, CACNA1G, CACNA1H, CACNB4, CACNG4, CACNG5, CACNG7, CACNG8, CADM4, CALB1, CALY, CAMK2N1, CAMK2N2, CAMSAP3, CAPN15, CAPRIN2, CARMIL2, CARMIL3, CASKIN1, CASP10, CASP8, CASQ1, CAV1, CAV2, CBFA2T3, CBLC, CBR1, CBX6, CCBE1, CCDC169, CCDC92, CCKBR, CCN1, CD1D, CD44, CDH11, CDH2, CDH6, CDIN1, CDK6, CELF5, CELSR1, CERCAM, CERS1, CFAP95, CGAS, CHD3, CHGA, CHLSN, CHODL, CHST8, CHTF18, CIC, CILP2, CITED4, CKB, CLDN10, CLDN3, CLDN4, CLIC6, CLMP, CMKLR1, CNN1, CNTFR, CNTN1, CNTNAP2, COL11A1, COL11A2, COL12A1, COL13A1, COL14A1, COL1A1, COL26A1, COL2A1, COL5A1, COL5A2, COL7A1, COL8A2, COL9A1, COL9A2, COL9A3, COTL1, CPNE7, CPS1, CPXM1, CRACR2B, CREB5, CRTC3, CRYAB, CRYBG2, CSDC2, CTNNA2, CTSF, CTSK, CXCL5, CYGB, CYLD, CYP2S1, CYP51A1, CYYR1, DACT1, DBP, DCC, DDAH2, DDB2, DESI2, DGKK, DGKQ, DHRS3, DIRAS1, DISC1, DLGAP3, DLL1, DMTN, DNM3, DNPH1, DOC2A, DOC2B, DOCK2, DOCK3, DOCK5, DOK1, DOK5, DOK6, DPF1, DPM3, DPP7, DPYSL4, DPYSL5, DRAM1, DSC3, DSE, DTWD2, DTX1, DUSP26, DUSP6, DUSP9, DZIP1, E2F2, E2F8, EBF4, ECEL1, ECHDC2, ECI1, EDA2R, EEF1A2, EEPD1, EFEMP1, EFEMP2, EFHD1, EFHD2, EFNA2, EFNA3, EFR3B, EFS, EGFL7, EHBP1L1, EIF4E3, ELF4, ELFN2, ELOVL2, EMILIN3, EMP3, EMX1, ENHO, ENTPD2, ENTREP3, ENY2, EPAS1, EPHA3, EPHA8, EPHB1, EPHB2, EPHB3, EPN3, EPOP, ERVH48-1, ESPN, ESYT3, EVI5L, F3, FAAH2, FAAP100, FABP5, FADD, FAM110A, FAM149A, FAM163B, FAM171A2, FAM171B, FAM184A, FAM20A, FAM20C, FASN, FAT4, FBLN2, FBLN5, FBXL14, FBXL16, FBXO41, FBXW5, FCHO1, FGD5, FGFRL1, FHOD3, FIBCD1, FIGNL2, FLI1, FLRT3, FLT4, FMN1, FMO5, FNDC10, FOXB1, FOXC1, FOXE1, FOXJ1, FOXL2NB, FRAT2, FREM1, FRMPD3, FUT9, FZD2, FZD5, GAA, GAD2, GALK1, GAREM2, GARIN1B, GAS1, GAS6, GATA5, GATM, GBX2, GCGR, GCH1, GDF3, GFY, GKAP1, GLI4, GLP1R, GLT1D1, GNAZ, GNG7, GPC1, GPC2, GPM6A, GPR137, GPR153, GPR157, GPRC5C, GPRIN2, GPSM3, GRHL1, GRHL3, GRIA1, GRIA4, GRIK3, GRIN1, GRM3, GRPR, GSN, GSTM2, GTF2E1, H2AX, HAGHL, HAPLN1, HAPLN3, HERC5, HES1, HES4, HES7, HEXD, HHIPL1, HID1, HLA-B, HLA-DQB1, HMCN2, HMG20B, HMOX2, HMX1, HNMT, HOOK2, HOXB13, HPGD, HRC, HRH3, HRK, HS3ST4, HSD17B14, HTR1A, HTRA1, ICA1L, ICAM3, ID2, ID3, IDUA, IER3, IGFBP5, IGSF21, IGSF8, IGSF9, IKBKE, IKZF3, IL2RB, IMPDH1, INPP5D, IQSEC1, IRX4, ITGA3, ITGA5, ITM2B, ITPR2, JAG2, JAKMIP2, JAM2, JAZF1, JRK, KALRN, KAZALD1, KCNAB3, KCND2, KCNG1, KCNH2, KCNH7, KCNJ11, KCNN1, KCNQ1, KCTD7, KDR, KHDRBS2, KIAA1217, KIFC2, KIT, KLF4, KLF7, KLHL17, KLK1, KMT5C, KNDC1, KREMEN2, KRT8, LAMA2, LAMA5, LAMC2, LCK, LCTL, LDB2, LDHD, LEFTY1, LEFTY2, LFNG, LGALS1, LGALS12, LGI2, LGI3, LHX5, LINGO1, LINGO3, LIPA, LIPH, LITAF, LMNA, LMNTD2, LMO3, LOC728392, LOXL3, LPAR3, LPL, LRAT, LRATD1, LRFN1, LRP3, LRRC4B, LRRC56, LSAMP, LTBP3, LY6E, LYPD3, LZTS2, MACROD1, MACROH2A2, MAEL, MAFA, MAFB, MAGEB2, MAGEL2, MAOA, MAP1LC3A, MAP3K10, MAP3K5, MAP3K6, MAP3K7CL, MAPK10, MAPK11, MAPK12, MAPK15, MAPK4, MAPK8IP3, MARCKS, MAST1, MATK, MCOLN2, MCOLN3, MCRIP1, MDK, MDM2, MECOM, MED16, MEGF6, MEGF8, MEI4, MEIS3, MELTF, MET, METRNL, MEX3B, MFSD12, MGAT4A, MGAT5B, MIMS2, MLXIPL, MMP11, MMP17, MMP19, MMP24, MMP9, MPP1, MPP3, MRGPRF, MROH6, MRPL12, MRS2, MSI1, MSN, MSTO1, MTA1, MTARC2, MX2, MXD3, MXRA5, MYCL, MYH14, MYH2, MYL9, MYLK, MYO15B, MYO1F, MYOCD, MYOF, MZF1, NAA38, NAALAD2, NAGK, NALCN, NAPRT, NCAN, NCOR2, NDUFA9, NDUFB7, NDUFS7, NEBL, NECAB2, NECTIN2, NEDD4, NEFL, NEFM, NEGR1, NELL2, NETO2, NFASC, NFATC4, NFIA, NGFR, NHERF2, NHSL2, NIBAN1, NID2, NKD2, NLGN2, NMNAT2, NMU, NOCT, NOS1, NOTUM, NOVA2, NOXA1, NPAS3, NPDC1, NPFFR2, NPTX1, NPTX2, NQO1, NR3C1, NR4A1, NRG1, NRP2, NRXN2, NSMF, NT5M, NTF4, NTNG2, NTRK3, NTS, NUCB2, NUDT14, NUDT15, NUDT22, NXPH4, OAF, ODAD3, OLFM2, OLFML2B, ONECUT1, OPLAH, OTX1, OTX2, OVOL2, OXER1, P3H3, PACS2, PADI2, PAG1, PALM, PALM3, PAMR1, PANX2, PAQR5, PAX6, PAX7, PCBP4, PCDH10, PCDH11X, PCDH7, PCDHB5, PCDHGB6, PCSK4, PCSK9, PDE4A, PDE4B, PDE8A, PDF, PDLIM4, PDP1, PDZD2, PEA15, PGM2L1, PGPEP1, PHF21B, PHLDA1, PHLDB3, PHYH, PHYHIP, PIEZO2, PIGQ, PIK3AP1, PIP5K1B, PIPOX, PKD1, PKDCC, PKIB, PLA2G7, PLAAT3, PLAAT5, PLAT, PLAU, PLCB2, PLCB4, PLEKHA2, PLEKHA6, PLEKHA7, PLIN2, PLSCR1, PNPO, POLG2, POU2F3, POU3F1, POU3F4, PPFIA3, PPP1R12C, PPP1R14A, PPP1R3B, PPP2R2C, PPP3CA, PRDM16, PRKAR2B, PRKCG, PRNP, PROCR, PROM2, PROS1, PRR13, PRR35, PRR36, PRR7, PRRT3, PRSS16, PRSS35, PSMB8, PSMB9, PTAFR, PTGR3, PTMS, PTN, PTPN5, PTPRN2, PWWP2B, PXN, PYCR1, PYDC1, PYGO1, QPCT, RAB13, RAB15, RAB17, RAB25, RAB3C, RAB42, RAB6B, RAB8B, RABL6, RADIL, RAI1, RALB, RAMP2, RAPGEF3, RAPGEF5, RASAL1, RASEF, RASIP1, RASL10B, RASL12, RASSF2, RBBP8NL, RBFOX3, RBM46, RBMS2, REEP6, RET, RGL3, RGS11, RGS16, RHOBTB1, RHOBTB3, RHOH, RHPN1, RIMS4, RIPOR2, RIPPLY3, RND3, RNF122, RNF19B, RNH1, ROBO2, ROBO3, RORA, RORB, RPUSD1, RTL5, RTN4RL1, RTN4RL2, RUNX3, RXRA, RYK, S100A10, S100A11, S100A4, S100Z, S1PR1, SAPCD2, SATB1, SCCPDH, SCG2, SCN4B, SCNN1B, SCPEP1, SCRN1, SCUBE1, SCUBE3, SDK2, SEC24D, SELENOM, SEMA5A, SEMA5B, SEMA6C, SENP2, SEPTIN8, SERINC3, SERINC5, SERPINE1, SERPINE2, SETD4, SEZ6, SFN, SFRP2, SH2B3, SH2D5, SH3GL2, SHANK1, SHANK3, SHC3, SHF, SHISA3, SHISA5, SHISAL2B, SHKBP1, SHROOM2, SHROOM4, SIPA1L2, SIX3, SIX5, SLC12A7, SLC14A2, SLC17A7, SLC18A2, SLC22A23, SLC22A3, SLC24A3, SLC25A44, SLC27A2, SLC29A4, SLC30A3, SLC30A8, SLC39A8, SLC43A3, SLC4A8, SLC52A1, SLC66A2, SLC6A6, SLC7A10, SLC7A2, SLCO4A1, SLFN13, SLIT2, SLITRK3, SLITRK5, SMAD7, SMARCD3, SMG8, SMO, SMOC2, SMS, SNCAIP, SNTG1, SOBP, SORCS2, SOX1, SOX12, SOX8, SOX9, SP110, SP140, SP6, SPARC, SPEG, SPHK2, SPIB, SPNS2, SPOCK2, SPON1, SPON2, SPP1, SPR, SPSB1, SPTB, SPTBN4, SRCIN1, ST6GALNAC3, ST8SIA5, ST8SIA6, STAC2, STARD8, STK10, STXBP5L, SULF1, SULT1C4, SUSD2, SVIP, SYN2, SYN3, SYNE4, SYNPO2, SYT3, SYT7, SYTL2, TACC1, TAFA5, TAGLN2, TAP1, TBC1D23, TBX1, TBX5, TCEA1, TEAD4, TEDC1, TERT, THEM4, TIAM1, TIGD5, TIMP1, TIMP3, TLL2, TLX1, TM4SF18, TMCO4, TMEM106C, TMEM121, TMEM132B, TMEM132E, TMEM151B, TMEM161A, TMEM171, TMEM200C, TMEM54, TMEM59L, TMEM92, TMOD2, TMPRSS13, TMPRSS4, TMSB15A, TMT1A, TNFRSF21, TOP6BL, TP53I11, TP53I13, TPCN2, TPPP, TRAPPC6A, TRIM14, TRIM21, TRIM22, TRPC5, TRPC6, TRPM4, TSHZ1, TSPAN2, TSPAN33, TSPAN4, TSPAN7, TSPO, TSPOAP1, TTC3, TTPAL, TTYH1, TUB, TUBB2A, TUBB4A, TXNIP, TYSND1, TYW3, ULK1, UNC5A, UPP1, USP3, VASH1, VAT1L, VAV1, VEPH1, VIM, VPS37D, VSIG10, VWC2, WASF3, WDR24, WDR72, WDR86, WFDC2, WHRN, WIZ, WNK2, WNK4, WNT5B, XRCC3, YBX2, ZBTB7B, ZDBF2, ZDHHC14, ZFHX2, ZFP57, ZIC1, ZIC4, ZNF132, ZNF213, ZNF229, ZNF248, ZNF358, ZNF385A, ZNF385D, ZNF514, ZNF704, ZNF844, ZP3, ZSWIM9, ZWILCH

Column: 41467_2025_56591_MOESM6_ESM.xlsx-Fig_3G-H-Unnamed_0
Genes (25): CAV1, CDH1, CDH2, COL4A6, COL9A1, FOXC1, FOXO1, FZD2, FZD8, ITGA5, KLF4, LEFTY1, LEFTY2, LHX5, MYL9, PDGFRB, PXN, SOX2, TBC1D23, TBX3, THBS1, THY1, TOX, VAV1, VCL

Column: 41467_2025_56591_MOESM6_ESM.xlsx-Fig_3G-H-Unnamed_6
Genes (24): CDH13, CDH2, CDH24, CDH3, COL4A6, COL6A1, COL9A2, EPHB1, EPHB3, FZD2, ITGA5, ITGA9, PCDHB16, PCDHB9, PDGFA, PIK3AP1, PIK3R1, PXN, ROBO2, VAV1, VCL, WNT5A, WNT5B, WNT7B

Column: 41467_2025_56591_MOESM6_ESM.xlsx-Fig_3N-Unnamed_0
Genes (6): CDKN1A, COL4A6, ITGA5, JUN, PDGFRB, VCL

Column: 41467_2025_56591_MOESM6_ESM.xlsx-Fig_5G-Unnamed_0; 41467_2025_56591_MOESM6_ESM.xlsx-Fig_5G-Unnamed_6
Genes (17): CASZ1, GATA4, HHEX, HOXA1, MEIS2, MESP1, MIXL1, MNX1, MYH6, OTX2, PAX6, PDGFRA, SOX1, SOX17, SOX2, SOX7, TNNT2

Column: 41467_2025_56591_MOESM6_ESM.xlsx-Suppl_3B-Unnamed_0
Genes (85): ACVR2A, ADAMTS7, BDNF, BMP2, BMP4, CDKN1A, CITED2, COL11A1, COL4A1, COL4A6, COL9A1, CREB3L2, DDIT4, DEPTOR, EFNA5, EGR1, EPAS1, EPHA2, ERBB2, FBXL15, FGF2, FOXD1, FOXH1, FST, FSTL3, FZD2, FZD5, FZD8, GDF15, GDF3, GNG4, HES1, ID1, ID2, ID4, IL4R, ITGA1, ITGA3, ITGA5, ITGA9, ITGB5, JAK1, JUN, JUNB, JUND, LAMA2, LAMB2, LAMC2, LEFTY1, LEFTY2, MDM2, MET, MSX2, MYC, NFKB1, PCK2, PDGFB, PDGFRB, PHLPP2, PITX2, PRKCG, RGMA, SCX, SKIL, SKOR2, SLC33A1, SMAD6, SOX9, SPP1, TCL1A, TEK, TGFB1, THBS1, THBS3, THEM4, TNC, TOB1, TWSG1, UBE2D1, ULK1, WDR24, WNT3, WNT5A, WNT5B, WNT9A

Column: 41467_2025_56591_MOESM6_ESM.xlsx-Suppl_3C-Unnamed_0
Genes (100): AEBP2, APELA, BDNF, C21orf91, CDK6, CDKN1B, CEBPB, COL7A1, CSNK1G3, DLL1, DVL1, EFNB1, EPN1, ERF, FGF8, FOSL1, FOXB1, FOXC1, FOXD3, FOXH1, FOXO1, FST, FZD10, FZD2, FZD5, FZD8, GAS1, GATA2, GNG5, GPX1, HES1, HES3, HES4, HES6, HHEX, HOOK1, ID1, ID2, ID4, ITSN2, JAG2, JUN, JUNB, JUND, KLF4, LARP7, LEFTY1, LEFTY2, LHX5, LRP5, MAPK12, MAPK4, MDM2, METRNL, MIB2, MIXL1, MOB1B, NCOR2, NGRN, NHLH2, NIPA1, NKD2, NODAL, NOTCH3, NR2F6, ONECUT1, OSBPL8, PAX6, PCDH7, PCDHB15, PCDHB2, PCDHB5, PPP3CA, PPP3R1, PRKACB, PRKCG, PRNP, PTBP2, RB1, RXRA, SEPTIN7, SIRT1, SOCS1, SOX1, SOX12, SOX15, SOX2, SOX21, SOX9, SPAST, SPHK2, STAT3, TBX1, TBX3, TGFB1, TNFSF11, WNT3, WNT5A, ZIC1, ZIC3

Column: 41467_2025_56591_MOESM6_ESM.xlsx-Suppl_3C-Unnamed_5
Genes (100): AASS, ACTN3, ADD2, AEN, ALDH7A1, ANP32E, ANXA2, ANXA3, APOE, ARL5B, ATP1A2, BAK1, BAX, CACHD1, CAMKV, CAPRIN2, CBS, CDKN1C, CDT1, CTNNA1, CTSC, CYCS, CYP2S1, DEK, EIF3I, EPAS1, ERBB2, FABP5, FDPS, FOXD3, FZD5, GAL, GART, GDF3, GJA1, GOT2, GPC4, HAS3, HMGN5, HSPA8, ITPR3, JADE1, KIFC2, LARP7, LCK, LRP8, LYPLA1, MDN1, MID1IP1, MRPL12, MRPL37, MRPS18B, MRS2, NANOG, NDUFB7, NDUFS2, NMU, NODAL, NOP10, NR6A1, NTS, OTX2, PHC1, PHGDH, PIPOX, PLAAT3, PLPP1, PLSCR1, PMAIP1, PODXL, POLG2, POLR3G, PRNP, PSMB5, PTTG1, PXN, RFC2, RPS27, SALL2, SARS1, SFRP2, SLC29A1, SLC7A3, SMS, SOCS1, SORL1, SOX2, SRSF2, TEAD4, TERF1, TGIF1, TMEFF1, TUBB2B, UQCRH, USO1, UTF1, WEE1, ZIC2, ZNF589, ZSCAN10

Column: 41467_2025_56591_MOESM6_ESM.xlsx-Suppl_3C-Unnamed_10
Genes (100): ANXA6, ARB2A, BMP4, BMP7, CDH2, CDK12, CDK13, CDK6, CHD3, CITED2, CORO1C, DHX36, EDNRB, EFNB1, EGF, EPCAM, EPOP, ERCC2, EXT1, FGF19, FGF4, FGF8, FOXC1, FST, GATAD2A, GBX2, GPM6A, HDAC2, HES1, HIF1A, HMGA2, HNRNPU, INHBA, ITGB1, JARID2, KIT, LAMA5, LBH, LEFTY1, LIF, LIN28A, LTBP3, MAPK14, MBD3, MED1, METTL3, MSI2, MTA1, MYOCD, NELFB, NODAL, NOLC1, NOTCH1, NRP2, PDGFA, PDGFB, PEF1, PHF19, PITX2, PRKDC, PTN, RADIL, RBPJ, REST, RET, RPS7, SEMA3A, SEMA3E, SEMA4A, SEMA4G, SEMA5A, SEMA5B, SEMA6A, SEMA6B, SEMA6C, SETD1A, SFRP2, SH2B3, SIRT6, SMO, SMYD5, SOX11, SOX21, SOX8, SOX9, SRF, STAT3, TBX1, TBX3, TBX5, TCOF1, TGFB1, TNFSF11, TRIM6, UFL1, VEGFA, WNT3, WNT5A, ZFP36L2, ZIC3
